Paper: PMC7618201
Gene lists read by software from the paper's tables and supplementary files (Rummagene). Names were converted to human gene symbols, whatever the organism studied; row order is not kept.

Column: EMS209263-supplement-Supplementary_Material.pdf-2-Marker
Genes (11): CD8A PTPRC FAS CCL5 CXCR5 CD44 FOXP3 KLRG1 TNF SELL CD4
